Gene lists read by software from the paper's tables and supplementary files (Rummagene). Names were converted to human gene symbols, whatever the organism studied; row order is not kept.

Genes (7): CD209, CLEC4E, CLEC6A, CLEC7A, TLR1, TLR2, TNFRSF1A
Column: elife-69415-supp1.docx-0-Antigen
Caption: in a sample. A list of all used antibodies can be found in the **Supplementary file 1**  List of antibodies

Paper: PMC10014076
